Paper: PMC6613145
Source: Rummagene, which extracts columns of genes from supplementary tables. Genes are given as human symbols even where the study used another organism, and not in the table's order.

Column: pnas.1902658116.sd01.xlsx-7053_phosphosites-Gene; pnas.1902658116.sd01.xlsx-3091_proteins-Gene; pnas.1902658116.sd01.xlsx-Stats-Gene_names
Genes (2085): RPS3 HIPK3 PFDN4 ZHX1 ZNF641 EXOSC9 ATL2 RBM47 TRAPPC11 GRB7 XBP1 PCM1 FAM117B SRSF3 ARRDC1 PPP1R13L TBC1D30 DENND4C EYS TRIP11 BAZ1B WAPL ABI1 STRIP2 DPF2 PSRC1 ZNF579 GRB10 TMSB10 METTL3 GTF2I PHF12 PUS7 AFDN PKN1 CCDC82 USP28 RNF14 TACC3 PLEC UBN1 MAST2 SUPT6H METTL13 TP53BP1 STK10 PPIP5K2 ENTPD3 C17orf75 CBLL1 DENND1A MIER1 MCM2 MCM6 MYO10 TNIP1 CDKN1B GRHL3 XRCC5 SPRTN MAPK13 PFKM JPH1 ARMC1 GMPS SRSF10 GIPC1 EEA1 RSRC2 GTF3C3 MFSD6 VAMP4 PA2G4 NBN MRE11 TFIP11 KRR1 DPYSL2 MTMR2 COPS3 BIRC6 LUZP1 GTSE1 ARHGAP31 SPTAN1 SGTA CFAP97 SMG9 PRKD2 C1orf116 SHKBP1 WDR24 MBD1 SIN3A RAB11FIP2 ACLY PLEKHN1 C19orf47 UPF3B EHBP1L1 DSP SLITRK5 UTP14A MLXIP ATXN1L RETREG3 CTTN DIS3L2 MARCKSL1 SLAIN2 ARHGEF38 RAPGEF2 EIF3K UNC13B NR1D1 KMT2C LPIN2 MTHFSD SOWAHB GORASP2 RABEP2 TMEM9 SON CHMP4B TOP2A AREL1 JAG1 H1-2 DCAF6 KCTD3 TAF1C CHAF1B KNL1 PBRM1 BAIAP2L1 BICRA EIF4E2 FAM53C PGM2 NME1 RABL6 DGCR8 NUFIP2 CHP1 GID8 ARHGAP5 TTK ARHGAP32 HDAC4 M6PR RSF1 MYCBP2 MDN1 ARMCX3 MYC IQGAP3 RAB6A C8orf33 LDHB EIF2AK1 OFD1 VASP KLC1 GNG12 DHX38 LRRFIP2 DGKK RANBP2 RBM15B EML3 SKIC2 NHS FBXO41 CHAMP1 SMC3 C2CD3 SARNP CARHSP1 SAC3D1 IMPDH2 MOB1A ASAP1 RIF1 MTOR KLC2 TMOD3 CSTF2 ACBD5 SPINDOC MED19 NUDC CHMP3 GOLGA4 EML4 SPIN1 SNX17 SF3B1 RACGAP1 PAK1 UFL1 BRD7 FRMD5 BABAM1 SART3 SEC61A1 EIF4A3 ATF7 HIVEP3 HNRNPLL RNF220 MAST3 TANC1 TRPM2 CLTA RANBP1 SREBF1 CRTC1 CTNNB1 ESCO2 PDHA1 STK36 GINS4 RAD54L2 SUV39H2 TMX2 LRCH1 SYNE2 ANAPC1 UTP18 ICE1 EPRS1 BLZF1 ZCCHC17 NONO GLI4 IRS1 NEK9 CDK11B CCDC138 SPRR1B TBX6 SLC4A11 HDAC5 EPS8 GLRX3 IFT52 TOR1AIP1 MIB2 ARFGEF1 CNOT12 KANSL3 COPE STX6 HSP90B1 HEXIM1 SH3BP5L PTPN12 GFPT1 TTLL12 UBR4 CABIN1 BUB1B ESYT1 SLC25A1 PYCR1 CAP1 SCML2 FUBP1 KIF1B PRKAR2A EPS8L3 BSDC1 ORC2 JAG2 FAM219A KANK2 RNH1 TSC22D2 SIPA1L3 MEPCE SYNPO2 HIVEP2 RAI1 MPRIP PI4KB RPIA RPLP2 PSMA5 CRACDL CAMSAP1 ZNF768 ZNF106 PLEKHM2 MAD1L1 USP10 MYRIP SP1 PATL1 CCDC14 RRAGC FBRSL1 CNOT2 HBS1L RBBP8NL ITGB1BP1 TRIM25 SYBU ROCK1 SZRD1 MTMR10 ALOX12B WRAP53 SAP30L CLN3 TMEM196 CTDP1 SHROOM3 SET DHX34 PPP3CA SIK2 CPSF7 NOB1 RAB3GAP1 PRC1 CCNH NAA35 PTPN3 HARS2 BCLAF1 MLPH TCF3 SRRM1 UBA6 RPTOR CCAR2 PRMT6 NUMB MEX3D OSBPL8 BRD1 SPAST MAPK6 LIG1 SIN3B BEND3 UBXN4 NKAP SLC26A6 ZC3H7B MAP2K4 DYNC1I2 CASP9 ZNF395 BCAS3 WDR75 ARL6IP4 RBM34 UTP20 CBX3 TSC22D3 EIF2S2 ASH1L TENT4B SH2D4A PARN POM121C XRN2 YIPF6 ZNF280C DSG2 HDAC7 SDE2 ZCCHC8 FREM1 ANKRD27 PLPP1 GAPDH SNRPC AMMECR1 SNAPIN GEMIN5 MED9 ARHGAP17 TTF2 CASP8AP2 ARHGAP10 EXOSC2 CEP55 SLC20A1 DIAPH3 PRR12 GEN1 SERBP1 CRAMP1 ARHGEF5 NCAPG USP8 PARP4 HAPSTR1 BRF1 PCBP1 METTL6 SNX15 CFL2 PGM1 FTH1 RSL1D1 GMIP DNMBP INPP5F AHNAK VPS50 TACC2 UNC45A NOP58 PPFIA1 SEMA4B PAK2 CTAGE1 SNX2 SCRIB URI1 OSBPL11 SPTBN1 CEBPZ IPMK ITSN2 KLC4 DEPDC1 CFAP44 C2CD5 PYGO2 KIF23 IKBKG DOCK5 APBA3 PKN2 NELFE SLC29A2 UPF3A EIF4B PARG MTA1 EPN3 NUCKS1 DNAJA2 PKP2 HIVEP1 ZNF239 NUP210 STK11 BTF3 SLC30A1 NDRG3 ATXN2 PRR15 PTPN1 MAPK14 SQSTM1 ZNF777 HPS5 RNASEH1 RPS20 DDI2 PKP3 SLC30A6 AMOT BRMS1L TFDP1 POLL SF3B2 BMS1 CSNK1D CCNT2 CREBBP BRWD3 TSPAN13 MICALL2 SETD1B VDAC3 TXLNG PDCL RETREG1 LMNB2 PAXBP1 CRY2 HOXB6 LARP7 KATNIP ATN1 SZT2 CWC22 PPP1CB UCK1 CCNK HNRNPF ZFAND2B NFKB1 PACSIN2 SHARPIN SIPA1L2 KDM5C PKP4 HS6ST1 PCNP DMXL1 RTF1 CDCA5 XPO6 ARHGAP11A GTF2F1 FIP1L1 SNU13 NR2C1 HNRNPK EPN1 SNRK PRKAB2 SMC1A NBR1 PPP4R2 TMF1 ATF6 NFXL1 PCBP2 SPAG7 RESF1 SF1 ATRX SLC12A6 PDS5B CDCA8 NDRG2 TEX10 USP13 TMEM87A EIF3G GPRIN2 ZDHHC14 AEBP2 DDX50 TMSB4X MCRS1 CDC23 SMC4 MYO5B USP20 RBM14 GLYR1 OR4K17 AKIRIN1 COBL FNBP1L BCKDK SPIDR NPM1 SOX13 NCOA4 GOLGA1 KCNK10 KPNA6 PPP1R3E CCDC9 TLN2 CASC3 RB1CC1 SAFB2 ZNF316 PLEKHG6 TRA2A RCOR3 SRSF11 EPS15L1 PLD1 ZBTB11 VPS26B NRBF2 LIN52 CDK12 ZNHIT2 KCTD20 BAG6 CERT1 SNAPC4 BYSL ACTR8 LRWD1 SYNGR2 UBA2 CEP120 PHACTR2 KMT2A HAUS7 JMJD1C PDLIM7 WDR33 EPHA1 SI DDX54 CBFA2T2 ZNF33A AGFG1 DKC1 STUB1 TRIM56 CDC5L KLF5 KSR1 ZNF326 REPIN1 PGRMC1 SRCAP CYB5B SEPSECS RALGAPB USP42 PDIA6 TNIK DSN1 OVOL2 VRK3 LARP4 NSD1 IRS2 PPM1H ERRFI1 LARP4B MBD2 SLC39A10 HMGB1 TBC1D10B HSP90AB1 OGFR TSSC4 RPRD2 UBAP2L QRICH1 GGA2 ENSA MAP3K2 COIL PPWD1 DBF4 SLC36A4 PRRC2B PRR5 MAPRE1 PNN AHCTF1 ASH2L HMGCS1 RBL1 ELF1 ACSL3 GRHL1 BLOC1S3 MARCKS SUPT20H SCRN2 MIOS FAM174C CCDC6 SRSF5 EPB41 PBK CCDC85C WRN NEBL ASCL2 GPI TFE3 RUNX1 MBD3 RAPH1 FRYL PEA15 NUP133 SUPT7L SH3D19 ASF1A RASAL2 ANLN POLR2A KDM2A PDAP1 RPS8 GALK2 CDKN2AIP PPP1R3D SH3BP4 ZC3HAV1 MED14 DICER1 GRIPAP1 ITPR3 ILF3 TMEM41B GSK3B IRF3 HUWE1 PLIN3 PPIG ZBTB3 EGLN1 MTA3 SPECC1 TNRC6C HSPB1 BUD13 RBL2 NAP1L1 FAM177A1 OPHN1 STRN EPB41L2 DBNL LATS1 DLGAP5 BCKDHA PXN NUFIP1 TJAP1 ZFP36L1 CTPS1 AATF FKBP15 BRD9 INPP5E UTP3 USP36 ALPK3 SACK1D SORBS1 GPATCH2L DPYSL3 CAMSAP3 ARID4B GSS ZMYND8 UCKL1 SSX2IP TFAP2C MARK2 RBBP6 CNBP ZBTB40 MKRN2 ZBTB7C SRRM2 CAMK2D SACK1G YEATS2 SLC17A5 MADD EPN2 CRYGC MCM9 FAT1 SAMD4A KIF15 PRKAR1A PTGES3 RELCH DLL4 CBY1 MKNK2 AFTPH EPS8L2 ZNF217 TNK1 MBP RCOR1 PDCD4 SLC3A2 CDC27 MTMR4 CLIP1 GPHN GNL3L RETREG2 GRWD1 TMEM230 PLEKHA6 TBC1D17 C11orf68 JUND PPAN HOOK1 SUGT1 HES1 USP40 CDC25A ASIC3 DOCK9 C19orf33 EPC1 LRRC41 ULK1 ANKRD2 H1-4 TTF1 PHKA2 PRPSAP1 HABP4 CPNE3 CAAP1 HYPK IKZF5 WFS1 PHF2 SLBP PRKCD H1-3 EGR1 SOWAHC RPL17 RNF11 ZRSR2 TBC1D2B AFG2A FZR1 YAF2 BNIP2 ZDHHC20 SIRT1 EIF4EBP2 SMARCC2 NACA TOP1 RNF169 PARVA RALBP1 PRRC2A PABPC4 RAD18 NEDD4L BAG3 SOD1 GORASP1 ATP13A1 NMD3 PDZRN3 SMARCAL1 RFX7 DLGAP4 SLC9A1 NFAT5 PAK4 PSMD1 DCAF1 SPICE1 PIAS1 POLA2 KBTBD11 MTUS1 DNAJC5 GLE1 SMG6 TJP2 CUL4B CDCP1 HNRNPC TCF20 C2CD2 CIZ1 TBC1D5 TOMM20 SGO1 ARID5B REPS1 MAPK7 OSBPL3 DYRK1A GPATCH8 INF2 PPFIBP2 ZNF24 NCOA6 NKTR RBM19 TRA2B RAI14 ZMYM3 ARHGAP29 ATAT1 CAMSAP2 CARD9 NCBP1 SHANK2 AKAP8L ATXN7L2 MAT2B MAP3K1 MLH1 DHX16 DENND4A MAP4K5 PHF23 PFN1 KIF22 ZC3H11A PCIF1 CDYL RFFL NUP58 ZC3H13 SHB ITGB4 ATP11A GSE1 SAFB CCNB2 THADA MAP2 NCBP3 ATP11B ZKSCAN8 DNM2 IGSF3 NFATC2IP NUMA1 AFF1 AKAP8 ERBB2 NUP85 ERBIN FBRS LPIN1 ZFYVE16 ABI2 PCYT1A FOSL2 IFNAR1 GBF1 TSPOAP1 CXorf38 FARP2 RABGAP1 MIDEAS NSD3 PPA2 CCT6A TGS1 SMARCA5 POLA1 KIAA1671 MAPT CTTNBP2NL ADSL GPATCH2 AMFR SDC1 LIMD1 UPP1 CCAR1 ECT2 ZFHX3 MIIP IST1 SMG7 SURF6 RPS6KA1 SOS1 TSC22D4 ZSWIM8 SMTN CCDC86 MARK3 LARP1 RRP15 RPUSD2 ESYT2 TOX4 MAX MACROH2A1 ZNF608 KIAA1217 FAM168B NAP1L4 PRKACA FNBP4 TAB1 MEX3C MSL3 HNRNPL ZKSCAN1 RPS6KC1 G3BP1 STK26 MCM3AP HIPK1 ZBTB21 STK17A RBM7 DNAJC21 CD99 INCENP TOM1L2 SPEN IRF2BPL CEP72 NUP107 TICRR FBXO42 IGF2R SLC1A5 CCHCR1 CD2BP2 STAMBPL1 PAPOLG DCAF10 BCR OGA CEP170B AIFM1 WDR43 PGM3 NCAPD2 C11orf52 TMX4 NPAT NOTCH4 C1orf198 MLF2 POGZ NHSL1 SENP2 SERINC1 EHBP1 PALS1 MAP1S IGSF9 OTUD3 ARAP1 CNNM4 TNN LMBRD1 TACC1 RAF1 NCOR1 PPARGC1A PTPRK LARS2 SYTL2 NCOA1 MYO18A HEXIM2 EIF6 ITPRID2 SYT7 EIF3J PPFIA3 VIRMA UNC13D ARHGAP35 HYCC2 THRAP3 L3MBTL2 BICC1 NHSL3 MEF2A CAST ZNF408 FARP1 SKI JCAD TOPBP1 CENPF GRSF1 SUV39H1 STIM1 ERCC6L AGAP1 SNRPA1 TGIF1 TDRD6 EXOC1 ZNF581 LMO7 CHTOP UBXN2B WASF2 RANBP10 IVNS1ABP SRC PALM3 ZNF574 GPRIN1 BCL2L12 WDR70 DNTTIP2 FTSJ3 MPZL1 ZNHIT3 PPP1R35 HMGA1 PPL PROSER1 COL19A1 SRSF9 NOLC1 EPS8L1 DNM1L NR2C2 NUCLEOLIN DIDO1 PPP6R2 ZFAND5 RB1 CUX1 MPND TRIP12 SNTB2 TMPO DAPK2 DCTPP1 PTPN2 NUP214 SEC23IP SACK1B ANAPC2 STX10 KIF20A HECA PHLDB2 SGO2 LDLRAP1 TTN STK3 CASP7 TCF12 PHACTR4 DNAH17 ZNF148 WDR59 STOML2 VPS13C CUL4A MICALL1 LAS1L OSBP EIF4G1 PLEKHA5 TOMM34 ATAD1 RHBDF1 CFAP141 TK1 NDC1 HADH NAB2 PIAS2 CDR2L CEP350 LRBA TAF3 MAP7 BOD1L1 DCBLD1 BMPR2 SAMD1 ZC3HC1 BBX ALDOA MAP2K2 ISCU ARFIP2 CROCC MYO9A DDX46 TOPORS RPS6KB2 GAPVD1 AKT1 FBXO28 TSEN34 EPB41L1 TPX2 FOXK2 LRRFIP1 MAP3K20 RMP64 SLC4A7 ZBTB37 UPF2 BRAF RBM12 PLEKHA7 SMNDC1 ETV3 KNOP1 NRBP1 TOR4A DDX24 TNS3 PPP1R37 MRGBP ZNF800 CARMIL1 PNISR PPP1R7 FANCE CCDC43 PHF14 AFF4 CTNNAL1 ADD1 METAP2 PYCR2 TAF1D GPKOW LUC7L3 WTAP ARF4 KHSRP SORT1 SNX3 PCMTD2 KRT18 PAK1IP1 ATP2B1 PTCH1 COASY NECTIN1 CHD7 ELK1 PACS1 ARAF DTL TAF7 SSH2 ZMYM4 IWS1 PRKCI MSI2 HP1BP3 PPHLN1 TULP4 ZNF644 PRDX6 JOSD1 TMEM115 NCKIPSD LMNB1 ENO1 EPB41L4B MED13 NUP50 PRPSAP2 RALGAPA1 EEF2 NSMCE4A FXR1 EIF4G2 FAM171B JPT1 RPS6 NOM1 WDR13 RBSN MATR3 NCAPD3 GIGYF1 SSB CHERP PRAG1 EPC2 LRATD2 ANKRD26 MED26 EXOC6B KIF11 RAB23 HACL2 EAF1 HK2 ZDHHC8 BCOR PDE4D CDC40 PARP1 NUP98 FARSA NQO1 AAK1 RRBP1 LRRC47 PDXDC1 DDHD1 USP14 SEC62 MAP7D1 DYNC1LI1 SNX5 TAOK3 STBD1 AP2A1 FLNB KLF2 ZDHHC5 ZNF576 PTPRU PPP1R9B PALD1 CDV3 SACK1H TRMT1 PUM1 RRP1B TAF12 PRPF31 GNL1 TMEM184B ZC3H8 ANKRD13D KIDINS220 PTPN23 CC2D1A ZRANB2 ISY1 PBXIP1 NFIA PRDX2 CDK5RAP2 SPHK2 TNRC6B PIP4K2B LAD1 SUMO1 RUFY3 SBNO1 VPS51 PSMF1 SPIRE1 VARS1 EHMT2 RFC1 TP53BP2 LMNA CSTF2T SLC35B2 RRP9 EXO1 EIPR1 NOP14 NUP153 TMX1 EP400 ERBB3 RECQL4 BLTP2 FBXW5 MCL1 E2F8 CLK4 TPR GAB1 RRAS2 ILK SLK MTMR9 SMCR8 MET PPFIBP1 CEP162 SASH1 PABIR2 STRAP SLF2 GGNBP2 MMACHC SIRT6 MEF2C EIF2A CTNND1 EPS15 PSMG1 PHC2 CBX8 USP1 PALM2AKAP2 DNAJB6 TAF6L PRRC2C ACSL5 PDE4B CDK13 PARD6A CNKSR1 NEK3 KANK1 MTCL1 ZCCHC7 CBFB RBBP7 PHLPP1 EGFR TOM1L1 HMGXB4 SRA1 SH3BP1 POLR1F KIF14 MBOAT2 YY1 CSNK1A1 FRMD8 MFAP1 PAPOLA CDC42EP3 GRHL2 GEMIN7 PHLDB1 KANSL1L CCT3 YES1 DVL3 KHDC4 MON1B GOLGA5 BAIAP2 SLC9A2 APPL1 SPAG9 PSAT1 CAMK2G FCN2 TOMM22 RPRD1B ARHGDIA CBL ASXL2 ARFGEF2 RNF2 DDX20 DOP1B IQGAP2 CWC25 POLR1A GIGYF2 FANCD2 HNRNPUL1 MYOM3 BCLAF3 C12orf43 BDP1 LEMD2 BNIP3L RPL23A PPP1R13B SRRT YAP1 PACSIN3 BRCA1 POF1B SYNRG SLC9B2 C1orf226 TOB2 WDR20 FKBP5 HMGN1 CDC37L1 PUM2 NSFL1C PPM1B CCDC50 ELOA PHC3 HAUS6 AGO2 CD2AP UBE4B TDP1 MTCL2 CHAF1A SLC16A1 DCDC2 NUP88 GOSR1 SNAP29 SLC38A1 DOCK1 CDC42EP4 DDX10 AGBL5 PATJ KIF4A TASOR LEO1 MAP3K21 NAA30 CANX CDC25B TMEM94 NCOA5 FXYD3 NOC2L STX4 EEF1G SYAP1 XRCC6 ADRM1 SORBS3 SHROOM1 TRIT1 NDEL1 SRSF2 CLASP2 DLG3 MOV10 PRDM10 APOBEC3B APC NOL12 NSD2 YJU2B BCL11A RNF6 PELP1 ARB2A LRCH4 MYO9B DLG1 ARHGAP12 FXR2 PPP1R10 ATRIP ABCF1 ERF MPLKIP PABIR1 NUP35 PAG1 PARD6B NSUN4 TRAF4 IFT57 ERICH1 GNAI3 USP16 ULK3 SEC14L1 ORC3 TAF1 MIA2 SUZ12 ANKRD17 ARHGEF16 EPHA2 TOB1 BOP1 RANBP9 PLEKHG3 CDK7 PCNT IRF2BP2 WASHC2C MEAK7 CTNNA1 ZBTB7A R3HDM2 BLTP3B MEAF6 NSRP1 DLG5 PPP6R1 UBE2J1 TLE3 SDCBP GINS2 SLC44A2 DENND5A C1orf21 ENTREP3 ZNF219 INAVA ODAD3 PPIP5K1 ABT1 SIX5 ESPL1 TNRC6A SHC1 BRD2 TOM1 MAP3K11 DDX42 NUMBL ZC3H4 SAMHD1 CBX6 DNAAF2 MGME1 SHTN1 KIT TXNIP PPP1R12C THUMPD1 PROSER2 ZNF281 TESK1 DIP2B WAC USP15 CDS2 TRIM33 HSP90AA1 APBB2 CEP43 KIAA0930 PTPN14 UBR1 BRD4 G3BP2 CRYBG3 RALY NMNAT1 TINF2 DUS3L LIMA1 ZDHHC18 UBE2O TOMM70 STK24 MTA2 CDC37 RBM15 PRDM2 NEDD1 BARX1 CAPZA2 RAD21 EP300 RAD23B RBBP8 CHD3 SMIM13 PRKAB1 KHDRBS1 PCDHGA11 RLIM MRTFA EIF5B MTMR6 SAP30 GPBP1L1 STAU1 ATAD2 MARK1 RING1 SUDS3 KLF16 PCF11 ZFC3H1 NASP ZBTB14 ASF1B DDX1 NCAPH WRNIP1 MIEF1 PRKDC PFKP NDRG1 MINK1 PDS5A OR8B4 SLC39A6 ACTL6A C1orf35 C9orf78 PLXNB2 PTDSS1 DDX21 HSF1 MED1 EYA3 FAM110C PHIP HDGF NYAP2 SLTM UBQLN4 RALGPS2 SMG5 USP34 ADNP LASP1 TMEM51 RTN4 BTBD1 CCPG1 SOX9 AGO3 PGK1 STX12 NOS1AP ZYX DCAF12 RAB11FIP1 RPL18A SUN2 NUP42 RPS6KA3 RAB11FIP4 CRTC3 PTK2B ACACA NVL SLX4 FHOD1 CENPB WDR44 SRSF6 RBM17 THOC2 DUT WDR7 CPD MTF1 NR2F6 SUPT5H EFR3A CEP68 AP1AR OSBPL5 SLC1A4 PGAM1 CLN6 DCLRE1C MAPK1 IQSEC2 TSPYL2 CHMP2B JUNB PITX2 ADAR VAPB MRTFB GZF1 HEBP2 HSPA8 TANC2 SNTB1 DOCK7 SETD5 ACIN1 SVIL RPS6KA4 DEK ZNF318 KIFC1 ARFGAP3 ATF7IP RAVER1 ANK3 NOSIP CDK14 IKBKB KIZ RBM27 AIF1L LSM14A TLE1 TP53 CDS1 SLCO4A1 POLR3E ARHGEF7 ZNF703 HERC1 FASN CNNM3 KLHL9 NBEAL2 TDRD3 TCOF1 PRCC PPP1R12A BCL7B ARRB1 HELZ GCFC2 DCAF5 APMAP PRPF40A TCF25 ACD FAM76B ANKRD12 ZNF592 DCP1B SSBP3 OSBPL9 PDYN COL17A1 WDCP ITSN1 CDC14A ATF4 GATAD2A FBXL20 UGP2 MDC1 SFMBT1 SCAF1 TMEM248 DYNC1LI2 BLTP1 SYMPK TTC7A TSC1 GPN1 IRAK4 USP22 PAWR MEF2D MIS18BP1 STK39 ZC3H18 TCP1 CDC42BPB ATP6V0A2 RIPK1 CLASP1 YBX3 SETD2 INTS13 USP47 MFF STAU2 SEC24B CFAP70 ZBTB1 CHD9 ASMTL VPS13D ARHGEF2 BCAR3 EZH2 CEP135 ATXN2L DCTN2 RBM12B GRAMD2B ARHGAP21 PDLIM5 ATXN7L3 TBC1D4 SAV1 TBCEL BUB1 VAPA PLEKHA1 IFT38 CEP164 NAA10 GTF3C4 PFKFB2 UNG AKT1S1 LCOR SORBS2 SHROOM2 CDCA7L EDC4 JUP STK11IP BAZ2A HDAC2 C6orf132 SLMAP RBM39 SFPQ KAT8 ARHGEF35 ESF1 NRDC DDX3Y RFX3 GIT1 RERE TUSC2 HELLS NCOA3 CRTC2 EIF4ENIF1 INPP5J UBR5 GAREM1 NFIL3 HSPA4 KLHDC4 ZBTB48 FOSL1 DEPDC5 VPS18 GON4L CAD ARHGEF3 CUEDC2 PAICS FAM234B PHF10 LIMCH1 NOL9 PUS1 NECAP2 TRPS1 SMARCA4 SLC39A7 TYSND1 RBCK1 ZNF687 RPAP3 MVP MORC3 AKIRIN2 ABCC4 RPS6KB1 INO80 SUCO PLEKHM1 EPB41L5 SNRNP70 SPTB TOP2B RGCC FAF1 EPHB2 KMT2E TRIM28 CCSER2 PPP4R3B FAM53B DYNC1H1 LEMD3 EEF1D CLINT1 SLC7A11 FOXJ2 NFIX FAM120A XRCC4 SATB2 CLTC ATF1 KCMF1 ORC1 TSLIG2 USP19 DMAP1 ADAM9 PHLDA2 CDCA3 LSG1 ZNF629 CCNL1 STMN1 SEC22B TLK1 WDR3 DCP1A PLEKHA3 PPP2R5E GTPBP6 KMT2B RBM8A ELAVL1 MARVELD2 DNAI3 BRWD1 AKAP12 MTDH OR4S2 CGN CXXC1 HNRNPU ARHGEF12 PHRF1 PHAX MORC2 ADD3 XRCC1 CPSF6 HECTD1 ATF2 ABHD16A MED15 IQCB1 WEE1 ZNF852 TBC1D22B PNKP PTMA POM121 ELF2 ZNF276 CEP95 NCOR2 CAVIN1 NMT2 ZBTB17 RMI1 MGA SH2B1 BCL9L ZNF638 USP24 VDAC2 WASHC4 NOL8 PSIP1 KDM1A FCHO2 RGL3 HOMEZ PATZ1 PJA1 RNPC3 BCORL1 PANK4 SMCHD1 BAZ2B POLE4 GULP1 ACBD3 HERC2 TBC1D22A N4BP1 AKAP11 GTF3C2 MISP BAZ1A FLNA PLXNB3 TERF2IP ZNF362 KIF1C PPP1R9A SAMD4B CRACD MYNN GATAD2B NADK ATG13 CABLES1 PLCG1 HSPH1 LYST MELK PI4K2B SENP3 ANXA1 CCT8 GTF3C1 ZNF580 CHD4 ANKIB1 FLOT1 STRN4 ALG5 MAP4 EIF4EBP1 SLC12A7 NFATC4 UFD1 PLEKHA4 FOXK1 SLC2A1 HSPD1 DOT1L MKI67 COQ8A SNX1 DNLZ CTR9 SCEL ZBED4 REXO4 GAB2 PTPN21 RNF20

Column: pnas.1902658116.sd01.xlsx-Lists-Gene
Genes (82): BCR GIGYF1 BAG3 ARHGAP35 PFKFB2 SLC20A1 PRR12 SEC22B PDCD4 EIF4B TBC1D4 CDC42EP4 NHSL3 TSC22D4 ARHGEF12 ADAR ZC3H11A INCENP EPS15 SOWAHC NELFE FNBP1L KIF4A PCNP KANK1 CTTN DCAF6 SRRM2 NUP50 ZNF148 MRTFB SUCO TXLNG PACSIN2 ARHGAP29 GAPVD1 MICALL2 MAPK1 SNAP29 AMFR ATAT1 PARN SAMD4B SLC9A1 NCBP1 STMN1 PPFIBP2 EPB41L5 HPS5 FHOD1 HBS1L MTCL1 EPN1 COBL ADD3 RPS6KA1 DLG3 TPR METTL3 PHLDB1 AFDN RAB3GAP1 EIF4ENIF1 C2CD2 MISP NAA30 PLEKHM1 EPS8 SH2D4A ZNF106 PLEC ZNF395 MYCBP2 PHF14 MIDEAS DYNC1H1 ADD1 SMARCC2 MAPRE1 SCRIB GAB2 NEDD4L

Column: pnas.1902658116.sd01.xlsx-Lists-Gene_1
Genes (8): CTNND1 CDS2 MAPK1 AFDN LIMA1 MEF2D RPL23A LUC7L3

Column: pnas.1902658116.sd01.xlsx-Lists-Gene_2
Genes (5): ARHGEF12 MIDEAS PFKFB2 AFDN NCBP1

Column: pnas.1902658116.sd01.xlsx-Lists-Gene_3
Genes (70): EPN1 ARHGAP29 ATAT1 PLEC WDCP NHSL1 SAMD4B STMN1 NHSL3 APPL1 MAP3K20 BAG3 DYNC1LI1 PDCD4 HMGA1 TBC1D4 SUN2 JUNB TRIM28 KIF4A FKBP15 PPFIBP2 ESYT2 SACK1G KANK1 EHMT2 PHF14 MAPK1 ADD3 NUP50 RAB3GAP1 SRRM2 GAPVD1 SPAST C1orf198 NAB2 PFKFB2 PAK2 ATXN2L GTSE1 MRTFB RAF1 CTTN RPS6KA1 SMARCC2 CEP55 PCM1 EIF4B TAB1 DYNC1H1 HBS1L NCBP1 GLYR1 ARHGEF12 RTN4 TSC22D4 AFDN DCAF6 SH2D4A ADAR MYCBP2 AMFR FOXK1 DCP1A BAIAP2L1 ZNF148 COBL PTPN1 MIDEAS TXLNG

Column: pnas.1902658116.sd01.xlsx-Lists-Gene_4
Genes (43): DDX20 TSC22D4 MAP1S RAF1 FLNB PPP1R12A AFDN CEP55 MYCBP2 SCRIB SH2D4A SON RPS6KA1 GLYR1 SLAIN2 ARHGEF12 NUP50 KLC2 ATF2 TRIM28 TBC1D4 SRRM2 RAB3GAP1 KIF4A MIDEAS RPS6KB1 ESYT2 DCAF6 BAG3 ZC3H11A NEBL EPN1 PFKFB2 STMN1 MRTFB PCM1 CTTN NCBP1 FOXK1 PHF14 FHOD1 MAPK1 ARHGAP35

Column: pnas.1902658116.sd01.xlsx-Lists-Gene_5
Genes (9): PLEC PFKFB2 MYO9B ARHGEF12 ATXN2L ZNF395 MIDEAS MAP3K2 PHF14
